Paper: PMC10828999
Gene lists read by software from the paper's tables and supplementary files (Rummagene). Names were converted to human gene symbols, whatever the organism studied; row order is not kept.

Column: mmr-29-03-13163.nxml-Table_I-Member_of_STAT_family
Genes (7): STAT4 STAT6 STAT1 STAT5B STAT2 STAT3 STAT5A

Column: mmr-29-03-13163.nxml-Table_II-Unnamed_0
Genes (6): STAT1 STAT3 STAT2 STAT6 SOAT1 STAT4
